Paper: PMC12390769 (part 16 of 23)
Gene lists read by software from the paper's tables and supplementary files (Rummagene). Names were converted to human gene symbols, whatever the organism studied; row order is not kept.

Column: CTM2-15-e70449-s002.xlsx-Table_S18-Unnamed_441
Genes (497): GRM1, EIF3D, GPRIN1, PODXL2, OPCML, DKK3, GDAP1, PRPF8, NDUFAF4, ENPP6, NOVA1, ITGA6, EPB41L2, SNX6, COPA, MAL2, COXFA4, SULT4A1, HSD17B10, MX1, QDPR, ITGAV, NCAM1, MAG, PHF24, TIMM10, FAHD1, ABI2, PYGM, PPP1R21, SIRPA, KIF5B, GNAO1, HNRNPUL2, SLC30A3, NECTIN1, BTF3L4, GRHPR, TBC1D10B, RHOA, SYNCRIP, CNTN2, AKAP5, HSPA4L, CPNE5, JPT1, VARS1, CDH13, PRKAR2B, PHACTR1, NDUFS3, SARS1, SHANK3, ASS1, MAPRE2, L1CAM, SPTBN1, MACROH2A1, IGSF9B, IQSEC2, NCKIPSD, CHL1, GATD3, HACD3, DNM3, PPP1R14C, KIF5C, LMNA, PACS1, NDUFA13, AGPAT3, COTL1, PPA1, SEPTIN5, HDAC11, UQCRC2, HNRNPA2B1, PAK1, PRMT1, PALM, CC2D1A, CPE, TCEAL6, CERS1, PPP1R14A, SH3GL3, HAPLN4, ADD1, NENF, GAA, GYS1, PRRT1, DMTN, TIMM44, APOD, LLGL1, EGFR, PRKAG2, MT-ATP8, ELAVL4, STK32C, PCSK1N, RBM12, CNRIP1, PIR, ELMO1, SCAI, WASHC5, GLTP, ATE1, MAPK3, FXYD6, PPP1R9B, PCDH9, VPS29, AP2S1, COX6C, NECAB2, ATP5PO, ACSL1, CAMK2D, EZR, BSN, LRRC7, DBNL, ERC1, ALAD, ACAN, AP3B2, SYNJ1, TMEM167A, RAB27B, DYNC1I2, HNRNPK, ACTR3, CARMIL2, NEFM, DPP6, PPP1R3F, RPS4X, GRSF1, MARK2, RAP1GAP2, CORO1C, GSDME, STXBP5, RSU1, PMVK, GALM, HNRNPA0, GSTP1, DAP3, CAMKV, IDH1, SCN2A, DYNC1LI1, ANXA5, DLG3, DMXL1, LY6H, AP2B1, PCK2, MAP6, AGRN, HBD, PTRHD1, CA4, PGRMC1, RPL34, RPS14, PGM3, SYT2, INPP5J, HADHA, PLS3, ADIRF, CNTN1, DPYSL5, NUDT14, TRPV2, NPTX1, ACSL6, PCLO, CA2, HIP1R, TWF2, BAIAP2, MRAS, OPTN, MRPL38, AJM1, RTCA, TMEM109, NRXN2, ABAT, TIMM50, PDHX, AMPH, RABGGTB, LMNB2, FLII, KCNAB2, FBXO2, GDA, CRYAB, PRKDC, CTTN, ATP6V0A1, FARSA, PPM1F, EIF4A3, AP2M1, CRIP2, HBA2, LGI3, SYN3, NPTXR, EPN1, ABHD10, TBCA, RPS7, DMXL2, MTHFD1L, LSAMP, RAE1, RTN3, EPHA4, HNRNPD, SH3GLB2, NT5C1A, LIPE, SLC12A5, ERO1A, ACTR3B, VPS26B, RPS13, MVP, WDFY1, SYNGAP1, CST3, TAGLN2, CPPED1, H1-0, RBP1, DHX9, MOB1B, RPL13, FAHD2A, TRIO, RPS16, NEFH, PIP5K1C, TCEAL5, CDC50A, RAB18, PPT1, DPP10, SYT11, ACLY, SGIP1, ISOC2, DDI2, CMPK1, KCNA2, ADGRL1, PCDH1, MAP2, PRRC2C, ITPKA, RPA3, GUCY1B1, ATAD1, CSNK2A2, ANP32A, PLXNA1, NUCLEOLIN, NRCAM, HP1BP3, CPM, H3-7, PXK, CRMP1, STUM, ASAH1, SYNPO, PEPD, CAMK2G, SEPTIN4, CAT, PC, PKM, SLC8A2, MICU1, DNAJB2, ACTR2, CNP, CCT4, SHMT2, PDPK1, CRYM, CA1, SNX18, ISCA2, SNRPB, HGS, ADGRL3, CPNE6, MYH14, RAB3C, TJP2, ATP6V1B2, SYT7, DGKB, TGM2, PMP2, HAPLN2, UQCRFS1, CACNA2D1, MRPS27, CYRIB, AGAP2, OXCT1, MBP, MAPK1, TARS1, HNRNPU, DDX39B, DDX17, A1BG, CARNS1, ANLN, CCDC6, SLC17A6, SLC44A1, XRCC6, CEP170B, NECAP1, ABI1, ME3, NAPG, RANGAP1, PADI2, ARF4, TBCD, DDB1, PTPRZ1, AUH, CALU, PARVA, PSD3, CD9, PVALB, ACAA2, CLASP1, ACOX1, CALB1, HAGH, APMAP, LSS, ATP2B4, PRKCG, BTBD8, ATL1, INA, FHL1, SEPTIN2, SLC25A13, NDUFA9, SNCA, APOE, SYN2, ABLIM2, PGAM1, NDUFB7, ERC2, MCTS1, NOS1, EHD3, LARP1, C3, PCYT2, NUMBL, NADK2, LHPP, TF, ALDH1A1, MRPL22, CASKIN1, SYN1, POTEI, TPP2, KTN1, XRCC5, FKBP2, HCFC1, LARS1, C2CD2L, PREP, CCAR2, H1-4, DGLUCY, ABCF2, NCAM2, CASTOR2, NRXN3, AIMP1, BCL2L2, CORO1A, LAMC1, AK5, TPRG1L, TMCO1, BCAS1, DYNC1I1, CISD2, RPS18, LAMP2, SNCG, NDUFV1, OXSR1, PAK3, TMEM35A, FBXL16, QKI, GNB2, MBOAT7, LIPA, NUDT3, PRKCB, PDE2A, COPG2, PGM1, NCOA7, ETFA, LASP1, RAC1, CAMSAP3, HNRNPM, NRXN1, ABR, HBB, DBN1, GABRA3, ACTN2, STXBP3, DPYSL3, CDC42, SLC6A11, FABP3, FDXR, LRPPRC, CTNNA2, CTNND2, SEC24C, VGF, SUCLA2, PSAT1, FLOT1, RAB2A, AP2A2, PPP3CB, SSB, PRKCA, PDHB, NEFL, TLN2, MPP1, ANK2, LGALS3BP, PIP4K2C, AKAP12, NDUFS4, DOCK3, THY1, RAD23B, MOG, UQCRH, LONP1, SCP2, RPS19, ICAM5, CKB, KCTD12, SLC17A7, ALG2, ACYP2, ARCN1, ACSS1, ANXA6, ARSA, TARDBP, CRACDL, PTPRN, HSPA9, MARS1, GNG2, IQSEC1

Column: CTM2-15-e70449-s002.xlsx-Table_S18-Unnamed_448
Genes (273): GPRIN1, UBA6, NPEPPS, NCOA7, GLOD4, SLC30A3, WFS1, LMNA, BSN, EZR, IGSF9B, SHANK3, CST3, EXOC1, LHPP, DYNC1I2, GLS, ANXA5, GDA, RPE, TAGLN2, RAB10, CNTNAP2, C2CD5, SYT1, NDUFAF4, NEFL, CHMP4A, GNB2, SYNPO, RPN1, TRIM46, MT-ND1, COPS4, CANX, SLC12A5, HPX, KCNAB2, ARFGAP1, PALM, CHGB, TGM2, RABGGTB, DNAJC5, ABLIM2, NDUFAF3, NHERF1, SUCLA2, VAT1, CPPED1, PREB, DAGLA, PTPRN, EPB41L2, ANXA1, RASGRF2, ALDH2, MARK2, NECAB2, CNRIP1, ANXA2, PAK1, GPM6B, CTSD, WDR26, GABRA1, RPL13, ABI2, CTNND2, PRKCG, ACYP2, PIP4K2C, HARS1, LANCL2, HADHA, SHMT2, CRACDL, AP3B2, OXCT1, GSTP1, BCL2L2, CLDN11, NPTXR, AP2A2, RPS3, MTCH1, VWF, OGA, SEC14L2, OXR1, SLC7A14, PIN1, PAICS, SCAMP4, ARRB1, AMPH, PCDH1, VPS16, LGI3, HSD17B12, MTARC2, AKAP5, CYB5R1, MAL2, NECAP1, LAMA5, ITPKA, SOD2, MYDGF, PRKAR2B, VGF, NECTIN1, CPNE6, PDE2A, DLD, FAHD2A, KRT6A, SNRPD2, HAPLN4, ACADVL, IDH1, GANAB, DMTN, PNMA8B, PODXL2, DIP2A, NEFH, PDPK1, DGKB, CPM, PGAM1, SARS1, DLST, ENPP6, SLC12A2, LINGO1, ANXA6, ADD1, CNTN2, APOA1, CRYM, EEF2, SERPINF1, PXK, TMED8, ARSA, CAMK4, C1QA, UQCRC2, RBP1, HIP1, LYNX1, DKK3, DMXL2, LY6H, TIMM29, PARVA, STMN3, GIT1, APOD, NUMBL, ALB, DYNC1LI1, FARSA, MPP2, AUH, TTC19, SYN3, DYNC1I1, PRRC2A, SYN2, NRXN2, LSS, RPS16, PSMD1, DPM1, CAMK1, MIA3, RTN1, NOS1, ICAM1, PRPF19, ATAD1, CPT1A, SNX17, GNB5, MRPL45, TPPP3, RNF7, ALDH6A1, SERINC1, PPP1R14C, GLUL, GFAP, HSP90AA1, MYL6, PGM1, ERC2, RPS28, VPS26B, ACTR3B, CEP170B, C1QBP, ACYP1, CPNE5, PRR36, TATDN1, RTCA, PMP2, STX17, GNAS, ABR, CAMSAP3, NPTX1, FGG, MRPL22, SH3GL3, QKI, RAP1GAP2, POTEI, CLIC4, NDUFS3, MSI2, PPP1R21, HSD17B4, QDPR, RPL34, SNCA, PSMB5, CASKIN1, CCDC93, SPART, PPP1R3F, PLCD1, ORM1, BORCS7, MPV17, ICAM5, SPRYD7, CMBL, ANKMY2, CLUH, PCLO, PPFIA3, ATP1A1, HADHB, ANKFY1, ARL6IP5, FKBP1A, NRCAM, TCEAL6, ATP6V0D1, NME2, CORO1B, PC, SYNGAP1, OTUD7B, NPC2, TF, GBE1, AAK1, SLC17A7, PAK3, OGT, MSN, CARNS1, CARMIL2, TLN2, SRM, EPN1, CRMP1, CDH13, APLP2

Column: CTM2-15-e70449-s002.xlsx-Table_S18-Unnamed_455
Genes (339): AKR7A2, NDUFC2, RPL34, ACSL6, ANXA6, WFS1, CRMP1, RAP2B, TCEAL5, DDHD2, PVALB, FRY, SEPTIN4, C3, MRPL13, GABRA2, ALDH6A1, NECAP1, NPTX1, STX8, ACTR3, MT1E, FKBP2, CNTNAP2, DCTN1, PDE1A, NDUFAF4, CUTA, ABR, SLC25A10, LHPP, USP14, SEPTIN2, PC, STAMBP, SERPINI1, CAMK2D, ATP6V1B2, CPM, SHMT2, RPS14, CNRIP1, PFAS, PMP2, NCK2, SORD, SNX4, ATP9A, BRSK2, RPS4X, CPT1A, MRPL1, SPP1, H3-3A, PRKAR2B, ACTN2, DMXL2, TPPP3, DDRGK1, GPRIN1, NDUFA12, CD44, PPM1H, PRKCG, GDA, GSK3B, LAMC1, CKB, COX6C, SYN2, LMNA, TF, MBP, BSN, PPFIA3, WDR26, NDUFB10, RAB14, WDR7, ANKFY1, CPPED1, XPOT, NDUFB5, GIT1, MAGI1, TSG101, CMPK1, HSD17B4, ALDH5A1, QDPR, MIA3, SLC12A5, SLC17A7, NRXN2, CRYL1, ITGA6, SIAE, CRACDL, FTH1, SYNPO, PAK3, PSPC1, ACTR2, BLOC1S2, ARFGEF3, ISG15, MBOAT7, ADD1, ABHD11, PDE2A, CSNK2A1, CDC50A, TNC, SYNJ1, LY6H, GSK3A, IDH3B, SUCLA2, PYGB, GSTO1, BAIAP2, TECR, DPYSL5, SPARCL1, CNTN2, GPM6B, PRDX6, NPTXR, PIN1, RASGRF2, TPRG1L, MBLAC2, PSMC5, RPS3, TMED9, NOLC1, PSMF1, PTMA, GMPR2, CDH13, NRCAM, RHEB, TMCO1, HUWE1, CARNS1, ADIRF, FABP5, CC2D1A, DST, SLC6A1, IDH2, MAG, PLP1, NEFM, STRN, ACTR3B, PALM, LGI3, SYNGAP1, RPSA, GSTP1, NEFH, MX1, ASS1, EPN1, EPB41L2, UQCRC2, AUH, NEGR1, IQSEC1, SH3GL3, HADHA, GYS1, NIPSNAP1, UQCRC1, OAT, RBP1, ADGRL1, MDH1, AP2A2, SEMA4D, RELCH, NEFL, NACA, DNAJC5, CAMSAP3, TGM2, LRRC57, HP1BP3, AP2B1, TLN2, LINGO1, LMBRD2, FMR1, YKT6, VPS33A, MARK2, CLDN11, CNP, SLC6A17, GNB2, RPL8, ATP1A1, ALDH1A1, PSMD1, PDCD5, FAHD2A, INA, DNAJA3, ICAM5, SEC11C, AHCYL1, PDHA1, ACADVL, MRPL4, NDUFB6, TUFM, LANCL2, ATAD1, ANXA5, SLC17A6, HMGCS1, MTMR7, UBA52, RFTN1, NECTIN1, DYNC1I2, HPCA, SYT11, ACAN, NUMBL, VPS26B, PTPRN, UBE4B, RABGGTB, CA4, HAPLN4, UQCRB, IDH1, ABI2, DLD, PAK1, MAL2, PIP4K2C, MAPK1, A1BG, GFAP, MOG, GDAP1, HADHB, FLOT1, SLC44A2, CEP170B, CSNK2A2, APOE, PCSK1N, LTA4H, HSPA5, PGRMC1, ACAA2, NOS1, CAMK4, PGM1, RAB27B, SLC30A3, EIF4A3, FKBP1A, CPE, TERF2IP, ATP6V0A1, DKK3, ACTR10, SNX17, UGP2, ABAT, ELP3, LSM14B, ALDH2, OSBPL1A, PGM3, PPP1R21, DNM3, CMAS, GLUL, H1-4, ITPKA, ACYP2, RANGAP1, RAB18, CYFIP2, GLOD4, NDUFB7, CAT, ASAH1, FUS, GNL1, ADGRL3, NECAB2, HDAC2, AP3M2, DAGLA, TBCD, NDUFB1, NCOA7, HCN2, PEPD, NDUFS3, CPNE6, IGSF9B, SHANK3, CPNE5, CRYM, YJEFN3, TSC2, FITM2, SCFD1, NPC2, SEPTIN7, PRKAG1, ATP6V0D1, WASHC3, CORO1A, PGAM1, ERLIN2, TXNRD2, TFAM, PIP4P2, CORO1B, ATP8A1, PPP1R3F, DGKB, RPS16, PPP3CB, PREB, CD9, EPHA4, STIP1, C1QBP, MGRN1

Column: CTM2-15-e70449-s002.xlsx-Table_S18-Unnamed_462
Genes (462): WDR26, CKMT2, MSN, AP2A1, MYH9, TGM2, RPS18, PPP3CA, ATPAF1, DPY19L1, SHANK3, TUFM, GLTP, RPL6, RRAS, CUL1, GPD1, RPS7, ADGRL1, SH3GLB2, LAMC1, NME2, WDR7, PRR36, GNB2, RAP1B, GSK3A, LHPP, TMEM263, CLIC4, CRYM, SEPTIN4, RAB2A, CPNE5, NRXN3, HADHB, RPS2, AGRN, NECAP1, CS, AP3B2, ATP1A3, SYN1, PMP2, ASS1, TNC, AHCYL1, CP, WASHC4, ACAN, GLG1, ERMN, NDUFA12, MARK2, SEPTIN5, OPA1, SYNGAP1, PPP1R21, RBM12, LY6H, NEFL, INA, AP2M1, ACTR3B, ENPP6, COPA, LDHB, ARFGAP1, PTPRN, PRKAG2, ABHD11, ATP6V1B2, VAT1L, PDE2A, LRPPRC, RPS28, COX6C, FNTA, NID2, DDX3X, ZYX, RPS16, GLUL, MRAS, BAIAP2, FKBP15, HMGN2, LANCL2, PADI2, LTA4H, ABR, CKMT1B, ATP5MG, LASP1, PRKRA, CRACDL, ANXA5, RPS13, DUSP3, TRIO, CACYBP, PRKCG, SPATA20, ITPKA, EPB41L2, RPL21, NIPSNAP3A, BCAT1, ATP6V0D1, PLP1, CRBN, QDPR, P4HB, DLGAP3, NIPSNAP2, FGG, LGALS1, AP2B1, TNR, CAMK4, NDUFAF4, EIF2B3, CAMK2G, LMNA, PACSIN1, PTPN23, CALR, ERP29, GPM6B, MBP, SERPINA1, DPP6, MTMR10, DLG3, TST, PRKAR2B, DMXL2, CA4, ACTR2, HSD17B12, SOD2, CRTAC1, ABLIM2, EPRS1, GNAO1, TSC2, SLC17A7, SGIP1, RPLP0, SLC30A3, SCN2A, ABI2, PGM2L1, IGSF8, VAPB, CLDN11, ACO2, CDC42BPB, UBA6, SNX6, RPL18A, EZR, PRNP, QKI, RAB1A, DPYSL5, ATP8A1, SLC25A13, CEP170B, NDUFV1, RGS6, APOA1, SYNPO, SDHAF4, FAHD2B, RTN1, PPT1, NCOA7, CAMK2D, GARS1, FLOT1, KCNAB2, NHERF1, RPS4X, SLC44A1, EHD3, CTNNB1, AGT, RANGAP1, CRMP1, COX7B, RAE1, PC, CHGB, TAGLN2, RYR2, ALB, ADD1, ASAH1, TWF2, ANK2, MPP1, PCLO, AARS1, NCALD, MAL2, PPP1R14A, GNAQ, ATL1, ANXA6, HSD17B10, EIF4A1, DYNC1I1, GNAZ, KCNA2, FLOT2, GPRIN1, CPPED1, PPA1, CA2, RASGRF2, A1BG, RAPGEF4, PIR, SH3GL3, RASAL1, OAT, HPCA, ALDH6A1, ARPC5L, GDI1, SUCLA2, SYT1, SLC14A1, RAB24, TBC1D24, SYN3, CCT5, ALG2, ORM1, TMCO1, IGLL5, PSPH, ANXA1, CNOT12, PGAM1, TJP2, PTPRA, IDH3B, CAMK2A, DENND10, UQCRH, ACAA2, COL4A1, CNRIP1, TLN2, EEF2, ACADVL, NECTIN1, CPE, NEFM, DGKB, PGM1, SIRPA, AP2A2, CRYL1, ACSL6, RAP1GAP2, GDA, STX1A, PCDH1, ATP1A1, SEPTIN2, CPNE6, ERGIC1, NDUFS3, CORO1A, CPT1A, POTEI, RALY, SRPRB, SVIP, PIP4P2, CAMKV, SPR, FTH1, CNTN1, CD200, HP, BCAS1, WDFY1, FGA, SERBP1, ACYP1, SLC17A6, ADGRL3, HSPA12A, NDUFA9, RPL13, TAB1, OXCT1, RAB18, DMTN, MAPK1, CALB1, ALDH2, CLTC, ANXA2, MAP1B, TPRG1L, MBOAT7, NRCAM, PAK3, TMX1, SH3GL1, SFXN1, PVALB, C2CD4C, PDIA4, CTNNA2, ETFB, COTL1, VPS26B, L1CAM, NPTXR, ISG15, UGP2, PEA15, PLIN3, IDH1, CAPNS1, EPN1, MBLAC2, KLC4, CNP, RBP1, ACO1, PACS1, GALM, EPHA4, FXYD6, GRIA1, RPS14, NPTX1, GNG2, ELP3, SNCB, CEND1, CADM3, ERC2, ACYP2, NUTF2, ADAM23, ARHGEF7, WDR37, LZTFL1, STXBP1, LGI3, ATRN, HDDC3, SYNCRIP, IARS2, PHYHIPL, CD44, LRRTM4, PPFIA3, AKAP5, ATP6V0A1, DPP10, PURA, PLXNA1, ECSIT, FKBP1A, RAPGEF2, PSPC1, GFAP, HSPA4L, MPP2, SORBS2, SV2B, PTMA, IQSEC2, HCN2, BSN, NENF, CASKIN1, MAGI1, ACLY, HAPLN4, CARNS1, TMEM35A, GRHPR, PPP1R14C, ANLN, DAP3, NPC2, ME2, CPLX1, CMPK1, HPCAL1, CORO2B, C2CD2L, ALDH1A1, GNB5, NECAB2, OPCML, RAP2A, FAHD2A, CSNK2A2, SYN2, GMPR2, EIF5A, HADHA, PIP5K1C, NDUFS8, SLC12A2, ICAM5, VWA1, RPS3, CYFIP2, CNTN2, PRRT1, NUMBL, PRDX5, MINK1, GRIPAP1, PSMD1, EEF1D, SNCA, NEFH, CIT, TCEAL6, ASAP1, ELMO1, C3, CTNND2, ABI1, CLVS2, MX1, GLOD4, PPFIA4, SERPINB6, PACSIN2, COX4I1, PITPNA, SCG3, PPM1H, TF, KIF2A, ATP2B4, NECAB1, PAK1, SNRPF, PGD, DYNC1I2, GIT1, AMPH, SLC8A2, PALM, SEC61B, SH3GL2, CAMSAP3

Column: CTM2-15-e70449-s002.xlsx-Table_S18-Unnamed_469
Genes (364): EIF4G2, HPCA, H3-7, PFDN6, EXOC5, ERO1A, AP2A1, HSD17B10, NDUFA12, CRACDL, NRCAM, LANCL1, CEND1, TMEM126A, ORM1, NIPSNAP2, NRXN2, GNAZ, ELP3, EPN1, RPL21, ITPKA, OPLAH, PPP3R1, SERPINF1, CPE, GNB2, RPL32, ICAM5, USP14, UQCRB, AK2, APOA1, ALDH6A1, PRDX5, LSM3, EIF2S3, TUBA8, CDH13, RIMS1, DPYSL3, CALB2, TUBB2A, HACL2, RPL18A, IDH3B, PRR36, PRRC2C, COX4I1, ACAN, ANXA5, PLCB1, STXBP1, FRY, DNAJC5, RPL34, LY6H, C1QBP, WDFY3, FNTA, ALDH9A1, RFTN1, TCAF1, NECAP1, PCP4, TXNDC17, DLST, SEC11C, LDHB, ACSL6, SNX6, ARHGAP26, GLUL, MAGI1, FLOT1, MYDGF, PTPRD, CD81, ENTPD2, LDHA, TPRG1L, RAP2B, PIN1, SDHAF4, IGSF9B, NDUFS3, AVL9, NDRG4, EPRS1, AUH, ACADVL, HADHB, ALB, CIT, MAPK1, RASGRF2, PVALB, FGG, PDE2A, DRG1, SUCLA2, SFXN1, DCTN2, COQ8A, KYAT1, DPM1, GDE1, TXNRD2, PODXL2, ATP6V0A1, SORBS2, RPL6, OLA1, CALR, ECH1, BTBD8, ANXA6, AGO2, HADHA, CAMKV, DLD, MPP2, NIPSNAP1, DPYSL5, SLC17A6, IQSEC2, CORO7, ISOC2, NDUFA6, PTPRS, TSC2, IGLL5, CNTN1, CMPK1, CPT1A, ALG2, COTL1, VSNL1, PFAS, RAB5C, FUBP1, MGST3, MAT2B, TMX3, CPNE5, TPD52, RASAL1, PC, PSMD1, FDPS, SLC32A1, ACYP2, SEPTIN7, TNR, RAB8A, SOD2, PPFIA3, SH3GL1, NDUFS2, PAK1, SYT2, GATD1, UQCRFS1, PRKAR2B, GLOD4, KCNAB2, SYN3, RHOA, ATP6V1F, RAP1GAP2, EEF2, UQCRC1, ACAA2, FLOT2, MPP1, PGM1, CADM3, WDR47, SCO1, PDCD6IP, DHRS7, EFHD1, DPP10, FARP1, EPHA4, SH2B1, CCT3, PDHX, PALM, ITSN2, NECTIN1, SYT11, STX1A, SYNGAP1, TOLLIP, CAMK2D, HAPLN4, NPTX1, GRIPAP1, GNAI3, ENPP6, OPCML, EZR, DDX3X, DKK3, C2CD2L, YKT6, VTI1B, RPL23A, ATP8A1, CLVS2, PRKCG, COX6C, SPRYD7, SLC2A3, ASTN1, RANGAP1, SH3GL3, TECR, VAPB, VPS50, RBP1, ZYX, SNX17, NCOA7, SLC8A2, RASA2, AKR7A2, MLF2, PCCA, HSD17B4, DPYSL2, PEPD, CA4, CACYBP, GRIA1, GPRIN1, PLXNA1, SIAE, AGRN, RPS3, CHL1, CSNK2A1, BCS1L, CRMP1, MSN, RAB18, EHD3, PDIA4, PRNP, RAB8B, CANX, RAC1, HEBP2, PDCD5, NECAB2, RPL13, DYNC1I2, LGALS1, PSPC1, ERGIC1, SYN2, SEPTIN3, CKMT1B, GOT2, CSNK2A2, ARCN1, ABI2, PSPH, OXCT1, RPS2, CNRIP1, PEA15, ADD1, SUB1, CYB5R1, CEP170B, MACF1, LINGO1, CAT, LGI3, ACTN4, PHB2, NDUFAB1, NGEF, PITPNA, PGD, TRAP1, ME2, PGAM1, IDH2, SPR, ACAT1, NUTF2, IDH3A, CAMSAP3, TMA7, GMPR2, PPP1R14C, CAMK4, MBLAC2, RNF214, SLC30A3, GANAB, YARS1, APP, NEFM, RPS20, ERMP1, DMTN, LRRC57, GABARAPL1, SRI, ETFB, FAAH, NCALD, SCP2, FBXO41, PHYHIPL, ARPC5L, CRYM, TUFM, DNAJB4, APLP2, MIF, PSMA1, GSK3A, PMP2, PTPRF, UBA1, ERP29, LANCL2, HYOU1, NME2, TF, DECR1, TPPP, NIPSNAP3A, NEFL, TRIM46, VWA1, RBM39, KRAS, GC, PCDH1, NPTXR, RAB12, SYN1, CBR1, SCG3, SEPTIN2, RAB2A, RPL15, HP, NRGN, NDUFB11, NEFH, RPS18, MRPL4, ATP5PO, NUCB1, RPS3A, TLN2, ACBD5

Column: CTM2-15-e70449-s002.xlsx-Table_S18-Unnamed_476
Genes (289): ACYP2, PIP4P2, SPP1, NEFM, CRYM, VAPA, ACTN4, SUCLA2, PPP1R14C, PPP3CA, SIAE, CALB2, UBE2D1, NDUFB7, STX7, PFDN6, ARCN1, AK3, CNTN2, BSN, MPDU1, SPR, EZR, PRKAR2B, SYT11, C3, CNTNAP2, RAB12, DLD, ARL2, SORBS2, NDUFB3, COXFA4, RAP1GAP2, TLN2, UQCRB, CUTA, STXBP6, FGG, IGSF8, MT-ND4, COX4I1, PAK3, TF, SNCA, CHGB, TUBA8, PGAM1, ACAA2, NUTF2, MMAA, ALB, EIF5A, AUH, RAB18, NHERF1, ORM1, LHPP, AFG3L2, HSD17B12, TMEM126A, AP2A2, LIN7C, NECAP1, NOLC1, RUNDC3A, CSNK2A1, NPTX1, NIPSNAP3B, PC, RBM39, HPCA, GALM, POTEI, ARPC4, PPM1E, GANAB, GPRIN1, MT-CO3, ELP3, PAK1, OAT, NIPSNAP2, VAPB, SLC17A6, HYOU1, NEFH, CAMK4, NEFL, ALDH6A1, PRKRA, HADHB, SH3GL3, FRY, CAMK2D, NLN, HSPH1, TSFM, RSL1D1, SERPINA1, SCAMP4, ERMP1, STRN, SCP2, RBM14, CPNE6, WDFY1, CEND1, NRCAM, ERP29, GNL1, ANXA5, AP2B1, PSMC5, C2CD2L, CHMP4A, CAMSAP3, DLG1, PPP2R5A, CRMP1, CSNK2A2, NDUFB5, FLOT1, PFAS, CALR, PCDH1, NPC2, PDXP, CCT3, SBF1, HAPLN4, PDE2A, ACTR3, CPT1A, CA4, VPS35L, WDR17, PITPNA, PGM2L1, ICAM5, NPTXR, GJA1, PDE4D, EHD3, ATP1A1, ARFGEF2, PMP2, SEPTIN2, SYN2, PPFIA3, SLC30A3, NIPSNAP1, SEC11C, YWHAQ, ACSL6, PEA15, DCTN2, DLST, SLC6A1, NCLN, ATP2B2, AHCYL1, ALDH5A1, IGSF9B, CCDC93, MTCH1, SPRYD7, C12orf57, CORO2B, PTPRN2, CACYBP, TUBB2A, WDR26, PGM1, SULT1A1, ELAVL1, RPS2, NDUFB11, BAIAP2, NGEF, CNRIP1, HACD3, STAMBP, SYNGAP1, ABI2, SLC25A18, H3-7, DIRAS2, GLUL, ACO2, RASGRF2, UQCRFS1, APP, NDUFA12, ASRGL1, NDUFB8, RBM12, TPRG1L, BBOX1, ARPC5L, LZTFL1, OXCT1, MBLAC2, PRKCG, PDHA1, PPP2R5E, TPPP, SUPT16H, CDH13, FKBP1A, SCG3, MAP1B, LGI3, GPM6B, UBXN6, CLDN11, TRIM46, CLUH, PRPF19, NRXN2, SNX17, CAMLG, IDH3B, CRACDL, ASAH1, CYB5R1, CPNE5, PTPRN, ATP1A2, DPYSL5, SET, RAP1B, IDH1, TUFM, LSM8, ATP6V1B2, ETFB, ASAP2, CEP170B, RPH3A, GRSF1, HDAC11, ARPC1B, SLC25A4, RAN, ALDH2, STAMBPL1, TMA7, COMMD4, COX6C, TMOD1, CRTC1, RIN1, NEBL, LSAMP, MPP2, RBP1, NECAB2, RPL6, MT3, ABR, ATP8B3, RAB5C, PRRT1, RASAL1, SVIP, ATP6V0A1, PIK3R4, CDV3, ATP1A3, PDHX, PCDHGC5, ATP8A1, APLP2, MAPK1, CDK16, GET3, SNX4, LRRC47, TRA2B, ATIC, FAHD2A, EIF2B4, HSP90AA1, MTMR2, IMMT, PCCA, FGA, EPN1

Column: CTM2-15-e70449-s002.xlsx-Table_S18-Unnamed_483
Genes (157): TLN2, NUP62, CNRIP1, SULT4A1, CAPRIN1, COQ3, SCAMP4, SDHAF4, NUDC, SAFB, HCFC1, DPYSL5, SPP1, BSN, LZIC, CRYM, TTC7B, PRKAR2B, DYNC1I2, NDUFB8, PGAM1, HACD3, IGSF9B, ACTN2, ABR, STIM1, UBA52, PGM1, SYT11, PACS1, NYAP1, KATNAL1, HSD17B4, RPA3, GABARAPL1, LGI1, LY6H, SSB, RAB5C, CIAO1, MDH2, SEC61A1, SERBP1, SLC44A2, KHDRBS1, CPLX1, PSMF1, PRKCG, ALB, NOP58, CAND2, EZR, PTMA, HDAC11, ANK3, PIN1, BRINP2, GMPR2, VCPIP1, EPHB6, PPP3R1, GLUL, MT-ND1, PAK1, STX17, YJEFN3, NECAP1, NAP1L5, CTNNA1, MRPL22, MPV17, DKK3, SCN2A, PYCARD, MTCH1, NRXN2, ACSL6, HSP90AB1, ARPC1B, LHPP, CRACDL, CARNS1, HNRNPF, PPP1R14C, PREB, SLC17A6, GRSF1, CACNA1A, NECTIN1, TMCO1, CRK, RPS23, PPFIA3, DKC1, HNRNPA0, TWF2, SYN2, AP3M1, WNK2, FNTA, SCARB2, DPYSL3, DMXL1, CLDN11, PPP1R3F, AUP1, CPSF7, TRIM46, CPNE5, SYNJ1, GRK5, STRN, CSNK1G3, CCAR1, PFDN6, SLC30A9, IGSF21, ADCY2, PGAP1, GNAS, XRCC6, NECAB2, SEPTIN2, RASGRF2, TMED8, COXFA4, GUCY1A2, PVALB, PSPC1, RBM14, CFL2, TPRG1L, NME2, DLGAP1, CHRM1, SH3GL1, PODXL2, TTYH1, FAHD2A, UBA5, DLG3, HP1BP3, SET, TCEAL5, CAB39L, NRCAM, GALM, ACYP2, GBE1, PSMD1, LANCL2, CNTNAP2, DYNC1LI1, SYNM, AP2S1, ATAD3A, COMMD1

Column: CTM2-15-e70449-s002.xlsx-Table_S18-Unnamed_490
Genes (219): AP3B2, TPD52, CACNA1A, CLIC4, CNP, H2BC7, MAP1B, ANLN, AK1, DCTN5, C3, HNRNPAB, PHGDH, AP2A2, PGM1, TNC, QKI, PLEKHB1, CRYAB, TLN2, NEFM, GDAP1, MOG, USP14, CHM, L1CAM, NECAB2, C1QBP, MOBP, PMP2, SH3GL1, PSMD7, SEC16A, CPM, MBOAT7, CNN3, CAPZA2, SORBS2, AP2B1, CP, ORM1, SRSF2, FNTA, AMBP, GSN, PCSK1N, APOD, EPB41L2, GRSF1, AGT, FLNB, ENPP6, UFSP2, PLP1, HAPLN2, RACK1, SSB, MRPL4, LHPP, RHEB, COPZ1, DYNC1I2, CARNS1, RPE, GHITM, FRY, CIT, TJP1, FAHD2A, NGEF, COPS4, GC, EIF4A3, ANXA5, EVI5L, PIP4P2, PPT1, NFASC, NECAP1, VAPA, AK3, LIPE, SIRT2, POTEI, TPPP3, NECTIN1, ATP6V0D1, STMN1, FSCN1, QDPR, CLDN11, PLXNA4, SDHAF4, SNX6, ARFGAP1, LGI3, SYNPO, TCEAL6, GANAB, TP53RK, IDH1, RAB10, PGLS, PCBP1, OMG, APOA1, IQGAP1, FKBP8, MAIP1, SYN2, PACS1, VCAN, CALB2, ITPR1, PGM3, CPLX1, BCAS1, AQP1, RBP1, DYNC1LI1, ASPA, CDIPT, CNBP, PRDX1, COPS6, H2AZ2, H3-3A, ALB, VPS28, DDAH2, VWF, CYB5R2, IGLL5, SNRNP70, SYNGAP1, ARCN1, LANCL2, VPS33A, RPS26, FITM2, NPTX1, LAMTOR5, PALM, CPNE5, CD44, CCZ1, FUS, SCARB2, PEX5L, GUCY1A2, B2M, TJP2, CCT5, ERMN, RPL36AL, RGS6, WNK1, PPA1, MTMR1, CADPS, VCP, EIF4EBP2, HMGCS1, NPC2, HSPA2, HADHA, ADGRL1, RAB22A, CNTN2, CNRIP1, MYO1D, PPP3CA, PRKAR2B, MRPS27, ALG2, MBP, FBLN1, FGG, IQSEC2, SERPINI1, MAG, ANXA6, PAFAH1B3, AJM1, SYT11, SLC9A1, DNAJC5, DLGAP1, RPA3, PABPN1, SNX17, PGAM2, EZR, MAP4, GABARAPL1, VAT1, PADI2, GALM, SHANK3, STX17, ASAH1, ERLEC1, TF, LRRC57, RABGGTB, JAM3, GSK3B, SEPTIN4, DBI, HSD17B4, AK2, SGIP1, NEFH, LMNA, DPP10, PIP4K2B, NHERF1, GABRB2, OSBPL2

Column: CTM2-15-e70449-s002.xlsx-Table_S18-Unnamed_497
Genes (519): GRIN2A, ADGRG1, ACYP2, EIF2S3, ITPKA, CPNE5, NCOA7, EHD3, PFKP, ORM1, SRR, MAP4, SEPTIN2, MACROH2A1, COX6C, SYNJ1, NLGN3, SERPINA1, ADAM11, NDRG1, CRBN, AGRN, EPN1, CACNB3, ERP29, CAT, AP2A1, SH3GL1, GNB2, LAMP5, AP3B2, DDX3X, RPS4X, GFAP, SLC6A11, ATP6V1D, BAIAP2, GSK3B, FUBP1, CPE, RPL18, VPS13A, TLN1, NGEF, PARK7, ATP6V0D1, TNC, ACAN, PRDX6, CRYL1, LLGL1, LSM8, XRCC6, STX1A, CPT1A, ITPR1, PRNP, GSDME, CSRP1, SRSF1, NID2, ASAP1, CAPS, FGG, DDX17, PRDX1, ASS1, RNPEP, DPP10, AK5, PCCA, NEFL, CORO1B, LY6H, RPS3, FBLN1, RAP2B, SNCG, SEC14L2, IGSF9B, PTMA, FABP3, AHNAK, CIT, PPFIA3, MAP2, SYNGAP1, MPP1, H1-4, HSPB6, EZR, FGB, SLC8A2, HDGF, PIN1, HNRNPU, GSTP1, HAPLN4, ATP6V1B2, LAMC1, KCNAB2, TRIM46, GCLC, ATP6V1F, CA4, PALM, PTPRN, SNCA, DECR1, IGLL5, SSB, NRCAM, PRKDC, FABP5, NECAP1, DPP6, ARHGAP26, CBR3, AKR1A1, TBC1D24, ATP8A1, MADD, WDR47, PCP4, HADHB, MAG, SIAE, ILF3, PCLO, SRP72, ZDHHC5, TLN2, ADAM23, NUCLEOLIN, SCARB2, USP14, PADI2, DPM1, ADGRL3, CRACDL, ABI1, AVL9, TST, CA1, PTK2B, PLP1, HDGFL3, MYH14, VSNL1, H2AZ2, PSD3, CP, PHGDH, TAGLN2, WDR44, ABR, PGM3, PGAM2, ASRGL1, GPM6B, ATP6V0A1, SLC17A6, ANXA4, WDR45, AGL, NSF, CLTC, FKBP1A, CHMP4B, SNX5, NOVA1, IQSEC2, CHGB, COX4I1, MECP2, SYNPO, HYOU1, ASAH1, CAMK2D, CA2, NOS1, RRAS, LRRC57, CLDND1, WDFY3, FARSA, C1QBP, NPTX1, HP, SLC2A3, DNM1, EPRS1, SH3GL3, FLOT1, ACACA, CAMK2A, CALB2, C3, FHIP2A, SEPTIN7, PEA15, PGLS, PSMD1, SORBS2, FBXL16, APOA1, LASP1, MBOAT7, RPS19, KCNA2, NT5DC3, GNG2, ATXN2, NPTXR, HRAS, PGM1, NENF, SUCLA2, DCTN2, AP2A2, CPPED1, ACO1, PLIN3, TPRG1L, UGP2, DMTN, PPA1, AGPAT4, DMXL2, CEP170B, SNX4, CPM, ACOT8, VAPB, SLC25A12, ANLN, PREB, DPYSL4, NDUFB7, ACADM, HNRNPK, CNTN2, RPL6, ACTN2, ADGRL1, LINGO1, CNP, HSPG2, EPB41L2, AP2M1, SOD2, BCAS1, PFDN6, HAPLN2, CAPNS1, SFPQ, CNRIP1, RBP1, CAMKV, RAB2A, TJP1, OPA1, DNAJC6, MTPN, SH3GLB2, DGKB, MOBP, TJP2, FLNB, MRPL13, NUCB1, ATP6V1C1, PAK1, RELCH, LSAMP, HPRT1, HEBP2, AP3M2, ZYX, ACAA2, ALDH2, ALDH1A1, PYGM, CDH13, PC, CACNG3, ATP6V1A, PPP3R1, HBB, PRKCB, NHERF1, CHL1, HP1BP3, SYT2, BDH2, RPL23A, GSTT2B, NEFH, SORD, ANK2, YKT6, PLEKHO2, PPT1, MPDZ, PCDH1, FARSB, SEPTIN4, IDH1, SCN3B, AP1G1, HSPH1, QDPR, SYN1, MAPK1, GPD1, MX1, CKB, GPRIN1, FLOT2, SCFD1, SLC30A3, MTMR1, CNBP, TWF1, LMNB2, RBSN, MTCH1, DDAH2, APOD, FAHD2A, ANXA5, PMP2, SHANK3, LHPP, SCG3, CRYAB, RPS14, MATR3, PPP1R21, GLS, DHX9, LANCL2, MINK1, HCN2, ATP1A1, GABRB1, PAFAH1B3, CNTNAP2, HK1, TKT, PBXIP1, ERLIN2, GAA, BKGD, GNA13, ICAM5, PDIA4, FGF1, CLDN11, SLC25A10, PGM2L1, RPS28, AARS1, NEFM, PITPNA, FSD1, SLC44A1, AGFG1, GRIA1, GSN, PLS3, CAPN2, L1CAM, PDE2A, CARNS1, EIF3E, RAB18, ABAT, XRCC5, GMPR2, CYFIP2, MYO1D, RPS2, SYN3, SYN2, HSD17B12, DNAJC5, ATCAY, MBLAC2, PLEC, QARS1, PSIP1, MAIP1, PRKAG1, SERPINI1, NPC2, HPCA, CRYM, PACS1, RDX, RPS16, MAPK3, ERMN, MBP, RNH1, CSNK2A2, PRKCG, ATP2B2, LMAN2, FNTA, SRPRB, NYAP1, ANXA6, FGA, TNR, PRKAR2B, CORO1A, ATAD3A, CEND1, INA, CALR, CLIC4, LMNA, NECTIN1, PPP3CB, CD44, ACTR3B, PLXNA1, ALDH6A1, PPFIA2, DIP2B, CAP2, PGRMC1, SFXN1, PACSIN1, NECAB2, ALDH7A1, MYLK, SLC17A7, PSAT1, OAT, GLOD4, TUBB2A, DYNC1I2, APEX1, SHANK2, ACADVL, PPP1R14A, ROGDI, MDH2, ACSL6, QKI, TCEAL5, DYNC1I1, NUMBL, ARPC1B, UBA3, CMBL, VARS1, MPST, GRHPR, ANXA2, GRIPAP1, S100A9, FDPS, AMBP, RPS18, VCAN, MSI2, EPHA4, CAMK4, TECR, MSN, SAMHD1, LDHB, MOG, VAT1L, RIDA, OXCT1, TPPP3, GDA, HSPA2, SV2B, GRSF1, BSN, ATP1A2, ANXA1, VPS26B, TRIO, DYNC1LI1, RAB1A, CSNK2A1, FLNA, HADHA, GNAZ, RPL13, ENPP6, A2M, ACTN1, SCN2A, DPYSL5, PVALB, KHDRBS1, DLG3, AP2B1, NDUFB5, ALB, GC, CRMP1, TF, UBE2Q1, NDUFB1, GABARAPL1, SYT1, WDR7, RPL7, RTN3, LGI3, SNRNP70

Column: CTM2-15-e70449-s002.xlsx-Table_S18-Unnamed_504
Genes (150): GANAB, SV2B, HSPA6, CEP170, CHMP3, ABCD2, PTK2, STK32C, MBLAC2, VPS13C, UQCR10, APOB, MYH9, AAK1, ACTN2, DGLUCY, DLAT, RABGGTB, FLOT2, ARL6IP1, EMC2, RO60, MAGI2, SERPINC1, RAP2B, MAP6, VDAC2, CNPY2, PSMB1, CYC1, MT-ND4, AKAP12, CTNNB1, ACAT2, GM2A, GOLGA7, TMEM245, SLC6A17, ALDH1L1, APMAP, TXNDC5, OXR1, TUBAL3, SRRT, RAB11FIP5, VPS35, MARK2, SEMA6D, PGLS, ENSA, LYRM7, ISLR2, FIG4, TCEAL3, PFKM, PLPPR2, PTGDS, LY6H, TRIO, PSAP, S100A16, SERPINI1, HSPA1B, PRKAG1, SLC7A10, GNG5, FAM171A2, ARL6IP5, SLC12A5, TFAM, SULT1A1, PHYHIPL, WDR17, ACTN1, SLC1A4, DIAPH1, RHOT1, DAB2IP, PRKDC, EPHX1, CACNG3, VPS51, SRSF3, WASF1, PHPT1, VPS45, GORASP2, NDUFS2, AGK, DYNC1LI1, ATP6AP1, EPHA4, CUTA, CEP170B, SYNCRIP, CNTNAP4, PSMB7, GDE1, PSMB2, MAPK9, AMPH, SH3GLB1, NCEH1, RPS4X, RAB10, ALKBH4, PDXP, PTPRN, CYP51A1, ATXN2L, WASF2, STOM, APBB1, RDX, LETM1, MRPL19, AP2S1, MAT2B, BZW1, HACD3, MRPL23, DGKA, TMED5, ASPH, SNRNP70, RIMS2, CNN3, SLC25A4, POLR2B, FN3K, KIFBP, SEC61A1, TMX2, RHEB, VAT1L, NOLC1, KHSRP, GABBR1, CHGB, H1-10, ARAP1, SKP1, CSNK1A1, MAP1B, AP2A1, MICOS13, MAP1A, PON2, HARS1, IDH2

Column: CTM2-15-e70449-s002.xlsx-Table_S18-Unnamed_511
Genes (410): TTC1, MPRIP, AHNAK2, PRRT2, GAA, DDX39B, CPNE4, PCMT1, PVALB, PTGES2, HBB, ACTN2, PRKAR2B, SLC6A11, DDX17, GPI, HSPA5, CDC42, PTCD3, PCYT2, RPL4, COX6B1, FAM120A, MARK2, LONP1, FRRS1L, ILK, ARHGAP35, TRAPPC11, USP5, DPP6, ELAVL4, PABPC1, H1-0, HDAC2, CDC37, ANK1, CLASP1, HBD, PACS1, CCDC6, RAP1GAP, DPYSL4, AGAP2, VPS26B, STX7, UBR4, RSU1, DCTN4, KSR1, SYNGR3, TMEM163, ASS1, OXR1, PTBP1, DDT, PRKDC, HSPA1B, ADAM22, HNRNPH1, ARSA, CRACDL, GDA, GPM6A, HLA-B, PHF24, GMPPA, SLC17A7, YWHAH, TLN2, GCLC, TBC1D24, CNTN1, GCDH, CALD1, NTMT1, HSPD1, CD99L2, AGK, IDH3B, CEP170B, RNASE1, TMX3, FH, PDPK1, LGALS3BP, RPL10A, MAPK10, RPS16, KRAS, ATIC, DLG2, FAM3C, UQCRH, RAC1, DCTN1, FBXO2, ATL1, PSME1, SYT2, PTK2B, ETFB, IGSF8, NDUFB11, ATP6V1H, FABP3, MAL2, TRAP1, CORO1A, LMAN2, COX7A2L, DNM1, ALDH1A1, ATG9A, AIMP1, VGF, ACTR1A, AKT3, PTGDS, RNH1, RAB3C, DPP10, SERPINB1, FHL1, TRIM28, TGM2, HGS, NRCAM, PCCB, EIF3E, ATP6V0D1, SMYD3, PALM, GLUD1, RPN1, MT2A, ME3, SUCLG1, APBB1, WASHC5, PPM1F, STUM, AP2A2, KCNA2, SMARCC2, GDAP1L1, ABHD11, APOE, SACS, CST3, MARS1, PSME2, XRCC5, NDUFS8, RPL13, SNCG, CRIP2, NUMBL, NRXN1, SHC3, QKI, SF3B4, JPT1, EML2, HNRNPM, ANK2, RIMS2, LRPPRC, LCP1, ALDH1L1, CHL1, PGM2L1, ERLIN2, GNAO1, RBMX, PSD3, UQCRC2, CPE, RUVBL1, ABCA2, KCNAB2, SLC4A1, NRXN3, FN3K, PYGB, ECI2, ROCK2, NCAN, PAK1, ETFA, ATAD3A, C2CD4C, MYH9, PLPBP, NDUFS1, CMPK1, CACNA2D1, MPP2, FTL, H1-2, DIABLO, ACTR3B, NUDT14, VPS45, PITPNA, PPP2R1A, GSDME, STXBP3, CRK, ADD1, PDHB, WDR7, KALRN, RHOT2, HSPA12A, ESD, CADM2, LRRC59, PRKACA, CRYM, RO60, RAP2A, ACOX1, AP2B1, CDH13, SIRPA, FABP7, EPHB6, PPP1R1B, NPM1, GIT1, CPNE5, HPCAL1, EPB41L3, SLC25A18, SLC16A2, PTPRS, GNG2, TMPO, C2CD5, EEF1D, SAFB, RAB5B, LY6H, SYN2, BSN, IDH3G, GNB2, SLC2A1, MICU3, HSPA9, SPARCL1, SYN3, ANP32A, SLC13A5, CNKSR3, RAB3GAP2, PRPF8, DBNL, CHN1, ASRGL1, PGAM5, ACADSB, TCEAL3, IST1, MACROH2A1, SNRPB, INPP5J, GM2A, SNRNP70, NAPG, GMPPB, AP3B2, LRRC7, ANXA6, CADM3, TUBA3C, ACSL6, PDE2A, KBTBD11, FAHD1, ATP6V1E1, TARS1, LSM12, ABHD14B, CTNND2, TMEM245, MARCKS, CNRIP1, S100A6, EPDR1, TSC2, TPR, PGK1, AP2M1, PPME1, DCLK1, CYC1, RUFY1, BASP1, UCHL1, CCT3, COPS4, ABLIM1, NPTX1, GRHPR, SNRPD3, DLG1, ACTR10, PRKCG, TIPRL, UPF1, DDAH2, HEPACAM, PHKA1, AAMDC, AKAP12, PPT1, DYNC1LI1, CHRM1, PRKCB, ACSS1, CMAS, TMSB10, XRCC6, MEAK7, CAPNS1, PAFAH1B1, DCXR, L1CAM, ABHD10, SYNCRIP, DDHD2, GDPGP1, CAMK2D, SFXN3, PMP2, PPP3CB, AMPH, LGI3, PTPRN, GGA3, RAB3A, DEK, AAK1, ARHGAP5, IQSEC1, CPLX2, ILF2, UBE2N, BCAT1, SCN2A, MTX3, TMX4, PGRMC1, DKK3, PPA1, SHPK, ATP6V1A, IQGAP1, UFC1, GPRIN1, CACNA1B, RHOT1, GGT5, HRAS, RPS9, NCAM1, DNAJC5, ATP2B4, DYNC1I1, BCLAF1, PAK3, NECAP1, MAP7D1, DNAJB1, SEPTIN11, CRKL, RPSA, SLC12A5, CDC50A, ACAT2, HOPX, PGAM1, MAPK1, CORO1C, PIP5K1C, TAGLN2, MINK1, LINGO1, NECAB2, ATCAY, TBC1D10B, ANXA2, ANLN, NDUFA13, RPL36, HNRNPD, PSMF1, DHX9, BGN, MAPK3, SEPTIN3, HAPLN4, RAPGEF2, CP, NT5DC3, PPP1R14A, RTN1, SGSM1
